Paper: PMC4293116
Source: Rummagene, which extracts columns of genes from supplementary tables. Genes are given as human symbols even where the study used another organism, and not in the table's order.

Column: 13073_2014_105_MOESM2_ESM.xls-Supplementary-Table-2-Gene
Genes (218): ABRACL, ACP5, ADAM12, ADAMTS14, ADM, AGTR2, ALDH3B2, AP2B1, AP4S1, APLP2, ARF4, ARL4C, ARRB1, ASF1B, ATOSB, ATP6V1A, B3GNT5, BLM, BMP1, BRIP1, CADPS, CAPZA1, CCN6, CCT5, CD151, CD1A, CD47, CDC45, CDCP1, CDK2, CDK2AP1, CENPF, CENPK, CENPS-CORT, CFD, CHD4, CHMP2A, CIT, CKAP2L, CLTC, CNNM3, COL4A4, COPS7A, CP, CYB5R2, DDIT3, DIP2B, DMTN, DNAJB6, DNTTIP1, DPY19L2, DSG2, DSG3, ECT2, EIF4E3, ENO1, ERI1, EXT1, FAF2, FAM53C, FKRP, FLNB, FLOT1, GALNT17, GBE1, GFRA1, GLMP, GNA15, GPN1, GPS2, GREM1, GRPEL2, GRPR, GTF2IRD2, GTF2IRD2B, H2BC18, ICOSLG, IFI44L, IGF2BP2, IGF2BP3, IL16, IL20RB, IL7, ING2, INSIG2, IQGAP1, IQSEC3, IRF2, ITGA5, ITGA6, ITGBL1, JADE1, KCNMB4, KIAA1614, KIF14, KIF20B, KIF4A, KRT19, KRT6C, LAMA4, LAMB3, LANCL3, LCTL, LIMS3, LNX1, LUC7L2, MCM10, MEAK7, MED10, MET, MICB, MIMS1, MLXIPL, MMP13, MORF4L2, MRPS22, MUC4, MYC, MYCBP, NARF, NCAPD3, NCAPG, NCKAP5L, NETO2, NME7, NOSTRIN, NPEPPS, NPLOC4, NRP2, NUF2, NUP107, NUP155, OTUB1, PAFAH1B2, PARD6G, PARP9, PEDS1, PHLDA1, PID1, PLA2G6, PLAG1, PLAU, PLK4, PLOD1, PLOD2, PLP2, PORCN, POSTN, PPARD, PPP1R1C, PRICKLE3, PRPF40A, PRRG1, PSCA, PSMA7, PSMC3IP, PSMD11, PSMD14, PSMD2, PTPN1, PXN, PYGL, QDPR, RAB23, RAB29, RAP1GAP2, RARG, RBMY1B, RFWD3, RFX8, RNASEH2A, RNF186, RNPEP, RPL39L, RPSA2, RRM2, SCAND1, SCARA5, SCYL3, SEMA3A, SEMA4B, SGO1, SHC1, SKA3, SLC16A3, SLC20A1, SLC35F2, SLC38A6, SLC6A6, SLCO1C1, SLMAP, SMARCA2, SNRPB, SPDL1, SSH3, SSTR1, SSX3, TAB3, TACSTD2, TCF19, TFPI, TGFB2, TGFBI, TMEM196, TMEM26, TNFRSF10D, TOMM34, TRIP12, TTK, TUBA1C, TUBB, UBE2V1, WDR1, XPO6, ZNF471, ZNF512, ZNF655, ZNF658

Column: 13073_2014_105_MOESM2_ESM.xls-Supplementary-Table-4-Gene; 13073_2014_105_MOESM2_ESM.xls-Supplementary-Table-5-Gene; 13073_2014_105_MOESM2_ESM.xls-Supplementary-Table-6-Gene; 13073_2014_105_MOESM2_ESM.xls-Supplementary-Table-7-Gene; 13073_2014_105_MOESM2_ESM.xls-Supplementary-Table-10-Gene; and 2 more
Genes (35): ADAMTS14, ADM, ARRB1, BLM, CADPS, CDC45, CDK2AP1, CIT, CKAP2L, CNNM3, EIF4E3, GRPEL2, GTF2IRD2, GTF2IRD2B, ICOSLG, IGF2BP2, IL20RB, ITGA5, ITGBL1, KIF14, KIF4A, NOSTRIN, NPLOC4, PHLDA1, PXN, QDPR, RFX8, RPL39L, RPSA2, SEMA3A, SKA3, SLC20A1, SSX3, TMEM26, ZNF471

Column: 13073_2014_105_MOESM2_ESM.xls-Supplementary-Table-9-Molecules
Genes (11): ARRB1, BLM, CDC45, CIT, ICOSLG, ITGA5, NOSTRIN, PXN, QDPR, RPL39L, SEMA3A

Column: 13073_2014_105_MOESM2_ESM.xls-Supplementary-Table-13-Gene
Genes (7): CDC45, HPRT1, ITGA5, KIF4A, NOSTRIN, RPLP0, RPS16
